Paper: PMC13359040
Gene lists read by software from the paper's tables and supplementary files (Rummagene). Names were converted to human gene symbols, whatever the organism studied; row order is not kept.

Column: NIHMS2193983-supplement-Supplementary_Material.docx-0-Gene; ehag487_supplementary_data.docx-0-Gene
Genes (86): AHNAK, AMBN, ANXA11, APEX1, ARHGAP25, ARID4B, ARSB, AZU1, BACC1, BAG4, BCL2L15, BTC, CASP1, CASP10, CD63, CEP164, CHEK2, CHLSN, CPPED1, CTSC, CWC15, DDX39A, DUT, EDAR, ELOA, ERI1, FGR, FMNL1, FOXJ3, FUS, GIMAP7, GIMAP8, GLB1, GPC5, GPD1, HBEGF, HDGFL2, HGF, HK2, IL1RN, ILKAP, IMPA1, INPP1, IRAG2, KCTD5, KLF4, KLK13, MKI67, MNDA, MORC3, MPO, MRI1, NADK, NAGK, NCF2, NMT1, NPM1, PADI4, PAXX, PLSCR3, PQBP1, RAB44, RALY, RCC1, RIGI, RNASEH2A, RPE, S100A13, SAFB2, SDC4, SH3BP1, SKAP1, SMNDC1, SNRPB2, SRP14, SSH3, STX4, SUSD1, TDP1, THAP12, TNFSF14, TOP2B, TOR1AIP1, VPS4B, WDR46, ZHX2

Column: NIHMS2193983-supplement-Supplementary_Material.docx-4-Gene; ehag487_supplementary_data.docx-4-Gene
Genes (119): AAMDC, AARSD1, ACP1, ACYP1, AHSP, AK1, AKR1B1, AKT1S1, AMPD3, ANKRD54, APRT, ASRGL1, ATG4A, ATXN3, BECN1, BLVRB, C9orf40, CA2, CARHSP1, CCS, CD2AP, CENPF, CES3, CHAC2, CRYZL1, CSNK2A1, DDI2, DFFA, DNAJB1, DNAJB2, DNAJC6, DNAJC9, DNPH1, DTYMK, DXO, EGF, EIF2S2, EIF4E, EIF4EBP1, ENDOU, ENOX2, ERI1, FOXO3, GCLM, GET3, GGCT, GLOD4, GMPR2, GP5, HAGH, HBQ1, HDDC2, IGBP1, IMPACT, INPP5D, KYAT1, LARP1, LHPP, LTA4H, MIF, MNDA, MRI1, MYL4, NFX1, NPPC, NUDT5, PAGR1, PALM3, PARK7, PCARE, PEBP1, PIK3AP1, PKLR, PLPBP, PPME1, PRDX2, PRKAR2A, PROK1, PRR5, PSMD9, PSME1, PSME2, PSMG3, PSMG4, QDPR, RABGAP1L, RANBP1, RASA1, RBKS, RIDA, RILP, RNASE3, SERPINA9, SH3GLB2, SIRT2, SNX15, SNX9, SOD1, ST13, STAMBP, SYAP1, TANK, TBC1D17, TBCA, TGM2, THOP1, THTPA, TMPRSS15, TP53I3, TRAF2, TSPAN7, TXN, UBAC1, UBXN1, UROD, USP25, VTA1, YJU2, YWHAQ

Column: NIHMS2193983-supplement-Supplementary_Material.docx-5-Gene; NIHMS2193983-supplement-Supplementary_Material.docx-7-Gene; ehag487_supplementary_data.docx-5-Gene; ehag487_supplementary_data.docx-7-Gene
Genes (202): AAMDC, AARSD1, ACP1, ACYP1, AHNAK, AHSP, AK1, AKR1B1, AKT1S1, AMBN, AMPD3, ANKRD54, ANXA11, APEX1, APRT, ARHGAP25, ARID4B, ARSB, ASRGL1, ATG4A, ATXN3, AZU1, BACC1, BAG4, BCL2L15, BECN1, BLVRB, BTC, C9orf40, CA2, CARHSP1, CASP1, CASP10, CCS, CD2AP, CD63, CENPF, CEP164, CES3, CHAC2, CHEK2, CHLSN, CPPED1, CRYZL1, CSNK2A1, CTSC, CWC15, DDI2, DDX39A, DFFA, DNAJB1, DNAJB2, DNAJC6, DNAJC9, DNPH1, DTYMK, DUT, DXO, EDAR, EGF, EIF2S2, EIF4E, EIF4EBP1, ELOA, ENDOU, ENOX2, ERI1, FGR, FMNL1, FOXJ3, FOXO3, FUS, GCLM, GET3, GGCT, GIMAP7, GIMAP8, GLB1, GLOD4, GMPR2, GP5, GPC5, GPD1, HAGH, HBEGF, HBQ1, HDDC2, HDGFL2, HGF, HK2, IGBP1, IL1RN, ILKAP, IMPA1, IMPACT, INPP1, INPP5D, IRAG2, KCTD5, KLF4, KLK13, KYAT1, LARP1, LHPP, LTA4H, MIF, MKI67, MNDA, MORC3, MPO, MRI1, MYL4, NADK, NAGK, NCF2, NFX1, NMT1, NPM1, NPPC, NUDT5, PADI4, PAGR1, PALM3, PARK7, PAXX, PCARE, PEBP1, PIK3AP1, PKLR, PLPBP, PLSCR3, PPME1, PQBP1, PRDX2, PRKAR2A, PROK1, PRR5, PSMD9, PSME1, PSME2, PSMG3, PSMG4, QDPR, RAB44, RABGAP1L, RALY, RANBP1, RASA1, RBKS, RCC1, RIDA, RIGI, RILP, RNASE3, RNASEH2A, RPE, S100A13, SAFB2, SDC4, SERPINA9, SH3BP1, SH3GLB2, SIRT2, SKAP1, SMNDC1, SNRPB2, SNX15, SNX9, SOD1, SRP14, SSH3, ST13, STAMBP, STX4, SUSD1, SYAP1, TANK, TBC1D17, TBCA, TDP1, TGM2, THAP12, THOP1, THTPA, TMPRSS15, TNFSF14, TOP2B, TOR1AIP1, TP53I3, TRAF2, TSPAN7, TXN, UBAC1, UBXN1, UROD, USP25, VPS4B, VTA1, WDR46, YJU2, YWHAQ, ZHX2
